Paper: PMC5520517
Source: Rummagene, which extracts columns of genes from supplementary tables. Genes are given as human symbols even where the study used another organism, and not in the table's order.

Column: bjc2017168x9.xls-Supplementary_table_2-Gene_name
Caption: Click here for additional data file
Genes (321): PCOLCE2, HLA-B, SLC45A4, ZC3H7B, GBX1, PATJ, WDR27, ABHD8, PTGFRN, NMNAT3, FARS2, CSMD1, CLMP, DNAAF5, ENPP7, ADCY5, RAB36, NXN, RPH3AL, LRP1B, INHBB, HLA-DQA1, EPHA6, SLC35E2B, ZNF490, PRKAA2, ATCAY, FCGBP, IRS2, RPRD2, HERC5, JAKMIP3, VANGL2, KCNK12, MYOM2, BRINP3, ICAM5, KIF26A, WNT3A, SLC1A2, GALNS, CDK2AP1, MAN2B1, C5orf34, DNAJB6, OR12D3, GHR, L3MBTL4, MFSD2B, HLA-DRB5, A2ML1, ADGRD1, HK2, MAGI2, KLRG2, OCA2, TLE4, TNXB, ATP4B, KCNK4, TRANK1, SPDEF, XYLT1, ZNF790, ANKLE1, TMEM9, NINL, COL7A1, FBXO27, DIPK1C, IQGAP2, SHISA3, PRPH, OR52B4, LHX1, ROCK2, PAX6, BRI3BP, ADAMTS17, ARHGEF12, EPPK1, FOXB2, EDIL3, SLITRK5, DYNLL1, TBCD, RBM33, GRID2IP, OR5H15, PYY, ARHGEF10, SRSF9, SRRM3, SYT8, BMP3, TP53INP2, BOC, SND1, MTERF1, ACADL, SLITRK3, PACSIN2, ARL10, CIART, MAST1, IL17RA, HLA-DRB1, HIC1, RAB40B, TTBK1, PLEKHG4B, AS3MT, TBX2, RFTN1, UBR3, SLC25A37, NRBP2, ADGRB1, CYGB, MACO1, AVP, ANKRD33B, ASAP1, SLC12A8, HLA-DQA2, CRCT1, CDIP1, CPLX2, SMIM21, EIF3E, KRTAP27-1, LRP2, TBC1D16, SMYD3, CUL3, NUBP1, TRAM1L1, TSBP1, NCAPH, DOK5, ZNF660, ZNF117, RCVRN, KCNJ4, ARHGAP22, CCDC7, MUS81, KIAA1671, GRIN3A, BTN1A1, MYADML2, UCP1, DNAH9, DKK1, PDIA6, CPO, INPP5A, ZFYVE28, CEMIP, L3HYPDH, TSHZ3, KRT82, RASGEF1A, RPS6KA2, XRCC2, DNAJC24, SYPL2, POPDC3, COL9A2, SHANK2, FAM78B, FLT3, ADARB2, DNAJC8, DIPK1B, LRIT2, BPIFA2, SMO, GPC5, OTP, EP400, ATXN7L1, FASN, ADHFE1, SLC39A8, SLC43A2, SFTA2, ST8SIA1, DOCK1, ARL9, SLC37A1, GPR153, SCNN1B, POU3F1, PIAS4, SIX3, PLXNC1, THUMPD1, PYROXD1, RASA3, ZFP57, GALNT9, ADGRL2, UVSSA, CHRNB4, CST9L, ADAM32, MEAK7, DHH, TENT4A, CHST11, CLSTN2, RFX8, MTUS2, AMOTL1, GSX2, MARK1, GSC, MAP1B, KLHL14, MT2A, RSPO3, GMCL2, USP7, APBA1, TBXT, HLX, CLPTM1, FARP1, CCDC57, BARHL1, RPL23, PXDC1, SFRP5, CHCT1, COQ3, SNCAIP, ABLIM3, RFLNA, TMEM40, AP2A2, PSMA7, HOXC8, FAM120B, COMP, PCNX1, RASL12, OR2A5, DBX2, LRRTM4, TDRP, SRD5A3, KNDC1, ADAP1, ALOX12, GABRP, CNTNAP2, UST, LRRN4, CAVIN1, EBF1, KCTD5, HDAC4, LHX4, ADGRA1, ZC3H11A, LRRK1, AAK1, CPAMD8, DNAAF9, HEXD, CACUL1, CCDC85C, HLA-C, OR52M1, ABCA7, PRKCA, ILDR2, PRM1, RHPN1, TOP1MT, HYCC1, MPPED2, SEC16A, SEMA5B, BMP6, MORN5, VGLL3, FMN2, SERPINA5, CABP7, CRYGB, ZNF461, KIF5C, TMEM59L, HLA-DQB1, ATP9B, DNAH2, ADAMTS3, MRPL3, RETREG1, PDHB, PGAP6, SYT9, SYCE1L, ITGB2, FZD7, PODN, SLC44A4, ALPG, PASK, FOXE3, ISM1, ICA1L, HSPG2, CIT, OPRD1, TNFRSF10C, ACTN3, HLA-DQB2, FRZB

Column: bjc2017168x11.xlsx-Supplementary_table_4-Genes
Caption: Click here for additional data file
Genes (18): AKT1, VHL, EGFR, KIT, KRAS, BRAF, PTEN, APC, ATM, ERBB2, GNAS, FBXW7, CTNNB1, SMAD4, TP53, MET, PDGFRA, PIK3CA
